Paper: PMC11747855
Source: Rummagene, which extracts columns of genes from supplementary tables. Genes are given as human symbols even where the study used another organism, and not in the table's order.

Column: ol-29-03-14884.nxml-Table_IV-Unnamed_1
Genes (9): BCL6, CD33, CEACAM8, CXCL8, GZMB, IL10, IL13, IL21, STAT1

Column: Supplementary_Data2.pdf-1-Unnamed_1
Genes (17): CCL2, CCR7, CD163, CD19, CD33, CD68, CD79A, CD86, CXCL2, CXCL8, IL10, IRF5, KIR2DL1, KIR2DL3, KIR2DL4, MS4A4A, VSIG4

Column: Supplementary_Data2.pdf-2-KIR3DL1
Genes (21): BCL6, CD2, CD3D, CD3E, CD8A, CD8B, GATA3, HLA-DPA1, HLA-DPB1, HLA-DQB1, HLA-DRA, IL13, IL21, KIR2DS4, KIR3DL2, KIR3DL3, STAT1, STAT3, STAT4, STAT5A, STAT6

Column: Supplementary_Data2.pdf-3-IL17A
Genes (6): CCR8, CTLA4, FOXP3, GZMB, LAG3, STAT5B
